Paper: PMC10074254
Gene lists read by software from the paper's tables and supplementary files (Rummagene). Names were converted to human gene symbols, whatever the organism studied; row order is not kept.

Column: Table_2.docx-0-Gene_symbol
Caption: Click here for additional data file
Genes (9): CEBPB, FLT1, GAPDH, IRF4, IRF5, PPARGC1A, PPARGC1B, STAT1, STAT6
